Paper: PMC11443490
Gene lists read by software from the paper's tables and supplementary files (Rummagene). Names were converted to human gene symbols, whatever the organism studied; row order is not kept.

Column: np4c00530_si_001.pdf-0-S3
Genes (5): RPS16, RPS18, RPS19, RPS20, RPS21
